Gene lists read by software from the paper's tables and supplementary files (Rummagene). Names were converted to human gene symbols, whatever the organism studied; row order is not kept.

Genes (10): GGH, SOD1, ALB, PVALB, CPQ, CDH1, SLC3A1, KLK1, TF, SERPINA6
Column: peerj-03-813.pdf-2-ENSG00000169344

Paper: PMC4362303
